Paper: PMC4570686
Source: Rummagene, which extracts columns of genes from supplementary tables. Genes are given as human symbols even where the study used another organism, and not in the table's order.

Column: 13059_2015_722_MOESM1_ESM.docx-0-Gene
Genes (33): ALDH2, APOC1, ATXN2, CELSR2, CLPTM1L, CYP4F2, FADS1, FTO, G6PC2, GCKR, HECTD4, HERC2, HFE, IL23R, IRF4, LDLR, LPA, MC1R, MTNR1B, NPRL3, PROCR, PTPN2, PTPN22, SH2B3, SLC39A8, STAT4, TCF7L2, TERT, TMEM258, TMPRSS6, TOMM40, TYR, ZPR1
